Paper: PMC3732036
Source: Rummagene, which extracts columns of genes from supplementary tables. Genes are given as human symbols even where the study used another organism, and not in the table's order.

Column: v1.xml-Table_1-Abbreviation
Genes (7): LOXL3 PSAP CTSD ITM2A CEACAM6 LILRB3 ITGA5
